Paper: PMC9685658
Source: Rummagene, which extracts columns of genes from supplementary tables. Genes are given as human symbols even where the study used another organism, and not in the table's order.

Column: Data_Sheet_1.docx-0-Probe_target_protein
Caption: Expression Master Mix (Thermo Fisher Scientific), 1 μL of a 20 × TaqMan probe (**Supplementary Table 1**)  Click here for additional data file
Genes (8): FSTL3 GAPDH INHBA GDF11 NPPA SERPINE1 RYR2 NPPB

Column: fcvm-09-1038114.nxml--Unnamed_1
Genes (7): ACVR1B BMPR1A MSTN ACVR2B BMPR1B ACVR1 ACVR1C
